Paper: PMC5395361
Source: Rummagene, which extracts columns of genes from supplementary tables. Genes are given as human symbols even where the study used another organism, and not in the table's order.

Column: v1.xml-Table_1-Residue
Genes (16): CD1D CD2 KRT14 KRT16 KRT18 KRT20 KRT23 KRT27 KRT36 KRT37 KRT4 KRT5 KRT7 KRT79 KRT9 PSMD1
